Paper: PMC12290136
Source: Rummagene, which extracts columns of genes from supplementary tables. Genes are given as human symbols even where the study used another organism, and not in the table's order.

Column: 12672_2025_Article_3084.nxml-Table_1-PFAS
Genes (6): ATP7B, DNMT3B, IFNG, LEF1, MRPL13, SFRP1

Column: 12672_2025_3084_MOESM1_ESM.docx-0-Characteristics
Genes (15): ABCB1, ATP7B, CCNE1, CXCL2, CXCL9, DNMT3B, EXO1, IFNG, IL24, LEF1, LIMD2, MRPL13, RAD51, SFRP1, UBE2C
